Source: Rummagene, which extracts columns of genes from supplementary tables. Genes are given as human symbols even where the study used another organism, and not in the table's order.

Genes (12): RAB38, AVPR1A, PRKCA, GCNT2, HPX, PCP4, HTR4, ASB4, PRRX1, MC2R, FAP, PTGER1
Column: v1.xml-Table_1-Gene_name

Paper: PMC9044104
